Source: Rummagene, which extracts columns of genes from supplementary tables. Genes are given as human symbols even where the study used another organism, and not in the table's order.

Genes (9): SLC35B4, ST3GAL2, MTFR1L, TTC28, ATP8B2, ZEB1, DIXDC1, IFFO1, VKORC1
Column: 12967_2018_Article_1632.nxml--Correlated_gene
Caption: correlated genes were Adhesion G Protein-Coupled Receptor F1 (ADGRF1, Pearson’s correlation = 0.56) and Lipocalin**2**  List of mRNA negatively correlated with MUC4SLC35B4IFFO1TTC28VKORC1DIXDC1ATP8B2ST3GAL2ZEB1MTFR1L

Paper: PMC6149062
